Paper: PMC4632805
Source: Rummagene, which extracts columns of genes from supplementary tables. Genes are given as human symbols even where the study used another organism, and not in the table's order.

Column: ijms-16-25353.nxml--Atom
Caption: Table 2, Table 3, **Table 4**  The Mulliken charge distribution in Trp and corresponding radical and cation radicalTrpC1 *C2C3C4C5C6C7C8N14H15
Genes (7): C7, SSNA1, C5, C4A, C6, C2, C3
